Source: Rummagene, which extracts columns of genes from supplementary tables. Genes are given as human symbols even where the study used another organism, and not in the table's order.

Genes (19): ZNF717, ECE2, ZNF213, JOSD2, TPTE, POM121, GRHL3, NDUFS8, C21orf58, DNAJC13, MYBPC3, SIX4, JPH3, OR11L1, ANKRD30B, KIF7, PPM1E, OR51T1, DENND2B
Column: v1.xml-Table_1-Gene_name

Paper: PMC8049985
